Gene lists read by software from the paper's tables and supplementary files (Rummagene). Names were converted to human gene symbols, whatever the organism studied; row order is not kept.

Genes (5): CAT CRP IL6 MPO SOD1
Column: TJTES-31-495.nxml-Table_1-Unnamed_0

Paper: PMC12183484
